Paper: PMC6089967
Source: Rummagene, which extracts columns of genes from supplementary tables. Genes are given as human symbols even where the study used another organism, and not in the table's order.

Column: 41467_2018_5074_MOESM7_ESM.xlsx-Sheet1-Unnamed_1
Caption: genes from our susceptibility pathways and GO terms on lung cancer risk. Supplementary Data **5**  Supplementary Data 5
Genes (227): TSPAN9 PKHD1 RYR3 NUCB2 VTI1A ASIC4 SERP1 SLCO1A2 HS3ST3A1 CHRND KCNH8 ITGB3 COG3 PGM5 CADM1 SERINC1 GPR139 CDK6 KCNQ3 NOTCH4 FSHR PLCB1 CDCA8 PITPNC1 NTSR1 CACNA2D3 EMP1 EPHB1 ADCY6 PIGB EEA1 DAB2 RASGRF1 SCARB1 DYNC1I1 KCNK9 RAB22A ENPEP LARGE1 SLC1A4 NRXN1 ERCC6 CLEC4A A1CF ST8SIA1 CHRNA3 SLC17A5 CACNA1A ADCY8 SF3A1 TFRC PVR OSMR CAMK4 PNPLA3 UNC93A GRID2 COPZ1 KCND3 KCNJ6 ECPAS ADGRV1 TRDN URI1 GNG2 AGPAT3 SLC14A1 KCND2 CCND3 NCR2 C9 KCNV2 ZBTB16 KCNN1 STUB1 PSEN2 TRPV1 KCNB2 ITGA11 TAS1R1 ATXN1 IGF1R ERC2 ASIC2 SORBS1 ACVR1C IFNAR2 CACNG3 PLG PTPRE ERMAP GABBR2 RIMS1 AGL INTS3 KCNA6 PTK7 TSPAN13 SLC8A1 LRP6 DLG1 PTPRD NR2C1 PTPRM ELMO1 TGM3 GRM8 ACE KCNG1 EXT1 LRP5 SLC4A4 STAB2 TAPT1 SNRPN NPLOC4 CAMK1D TNFRSF11B SLC4A3 HRH1 SLC6A1 SLC6A11 BST1 SCN2B CHRNB4 ECE1 RARB SLC14A2 KCNJ4 PCDH1 VLDLR PRL UTRN PTPRJ ROR1 CLDN10 CEMIP2 FGFR1 GRIN2A INTS4 TGFBR2 MGAT1 GRIK1 CD247 FFAR2 HDAC9 CACNA2D1 CACNB2 ALB GABBR1 GRM6 NCAM1 DLG2 IL22RA2 SCN5A KCNH5 CMKLR2 CCR4 ROBO1 EDNRB LPAR3 KCNH6 PARD3 ABCC4 ALDH5A1 BCL2 HS3ST2 PTPRN2 BST2 MCTP1 PRKCE NBEA NTNG1 TGFBR3 SGCG NTRK2 GNA11 ITPR1 NDC1 CFTR SCN7A ATP8B1 EIF2A LAPTM5 ALK CDH13 ADAM12 OPCML PFKM ADRA1A GRM5 ERBB4 MAN1C1 ADGRD1 SLC12A2 CAMK2D GRM7 CTNNA3 ROS1 GABRG3 ACVRL1 KEL DSCAM PTPRG TRHDE SRP9 ATP6V1B2 NAP1L4 TNFRSF11A SYNE1 COPB1 ITGB8 ACTN1 SLC26A2 SYN3 HBE1 RIT2 SCNN1B OR1D2 TAF4 CACNG2 RYR2 PDGFRL ACVR1B MYO7A SBF2 SCN2A

Column: 41467_2018_5074_MOESM6_ESM.xlsx-Sheet1-Unnamed_6
Caption: We next measured genome-wide gene expression levels in lung tissues of **4**  Supplementary Data 4
Genes (97): SAMD9L CPSF3 RTP4 CHRNA3 TMEM60 RBPMS SLC25A37 TDRD7 LYNX1 DGKD LHFPL3 DRAM2 QTMAN DHX33 B3GNT7 PARK7 BRAP NALF2 MAPRE3 NFE2L3 MDFIC TFAP2C ASF1A PDHB TJP2 PCBP3 PTPN1 STK35 CEP192 PACC1 USP54 MAPK15 ICAM5 CRNKL1 RRAD IREB2 NAAA PHF1 NEDD4L FAM124B RPGR CRTAC1 TSPYL2 VIPR2 DLK2 CHRNA5 PRL SLC41A1 SDC4 COMMD8 SGTB GTF2H1 MAP1B ABRACL MAGOHB MOK ALDOC PSMG2 NIF3L1 CLDN3 NBPF3 PRCP BRD2 TPM1 AKAP13 ANO4 CLDN4 CBX3 GTF2E1 WNT7B SHQ1 HAUS3 FLI1 IL6R DIRAS2 EYA2 BTN2A2 P3H2 AMIGO2 SPIN4 CTDSP2 KCP PRIM1 RFX2 PSMA4 AHI1 RNF7 DOP1B MAK NCS1 ASH2L TIGD2 B3GAT2 UNC50 ADAMTS5 AKAP12 ABLIM2
